Paper: PMC12717868
Source: Rummagene, which extracts columns of genes from supplementary tables. Genes are given as human symbols even where the study used another organism, and not in the table's order.

Column: jir-18-17537.nxml-Table_3-Gene_Name
Genes (5): RIPK3, P2RX7, NEK7, NLRP3, TNF
